Gene lists read by software from the paper's tables and supplementary files (Rummagene). Names were converted to human gene symbols, whatever the organism studied; row order is not kept.

Genes (126): ABLIM1 ACO2 ACTN3 ACTN4 ADAM22 AKT2 ALDOC APPL1 ARC ARF3 ARPC2 ARPC3 ARPC4 ATP1A1 ATP1A3 ATP2B4 ATP5F1A ATP5F1C CLTC CSE1L DBN1 DLAT DLGAP1 DPYSL2 DUSP4 EHMT2 FABP5 FUS GAP43 GAPDH GLUL GNA11 GNA12 GNA13 GNA14 GNA15 GNAI1 GNAI2 GNAI3 GNAL GNAO1 GNAQ GNAS GNAT1 GNAT2 GNAT3 GNAZ GNB1 GNB2 GNB3 GNB4 GNB5 GNG10 GNG11 GNG12 GNG13 GNG2 GNG3 GNG4 GNG5 GNG7 GNG8 GNGT1 GNGT2 GRIN2A GRIN2B KLC2 L1CAM LDHB LMNB1 MAP2K1 MAP2K2 MAP2K3 MAP2K7 MAP4K1 MAPK1 MAPK3 MAPK8IP1 MBP MOG MYH10 MYH11 MYH7 MYH9 MYL6 MYO1B NDUFV2 NF1 NOS1 NSF PAXBP1 PFKL PKLR PLP1 PPP1CC PPP2CA PPP2R1A PRDX1 PRDX6 PRKACA PRKACB PRKCB PRKCG PTK2B PTPN5 RACK1 RAF1 RPL13 RPL13A RPL7 SLC1A2 SLC25A12 SLC25A4 SLC25A5 SLMAP SNAP25 SPINK5 ST8SIA2 STXBP1 SYT1 TJP1 TP53BP1 TPI1 TPO VDAC1 VDAC2
Column: msb4100041-s2.xls-table_1_-_name_family_id-name
Caption: Supplementary Tables

Genes (206): ABLIM1 ACO2 ACTG1 ACTN2 ACTN4 ADAM22 AKAP5 AKAP9 AKT2 ALDOC APPL1 ARC ARF3 ARNT ARPC2 ARPC3 ATG16L1 ATP1A1 ATP1A3 ATP2B4 ATP5F1A ATP5F1C ATP6V0D1 ATP6V1A BAD BRPF1 BSN CACNG2 CALM2 CAMK2A CAMK2B CAPZA2 CAPZB CDH2 CIT CLTC CSE1L CTNNB1 CTTN DBN1 DLAT DLG1 DLG2 DLG3 DLG4 DLGAP1 DNAJC25 DNM1 DPYSL2 DSG1 DUSP4 FABP5 FAM171A1 FGD4 FLNA FUS GAP43 GAPDH GLUL GNA11 GNA12 GNA13 GNA14 GNA15 GNAI1 GNAI2 GNAI3 GNAL GNAO1 GNAQ GNAS GNAT1 GNAT2 GNAZ GNB1 GNB2 GNB3 GNB4 GNB5 GNG11 GNG12 GNG13 GNG2 GNG3 GNG4 GNG5 GNG7 GNG8 GNGT1 GNGT2 GOT2 GRB2 GRIK2 GRIN1 GRIN2A GRM1 GRM5 GSK3B GSN HOMER1 HRAS INA IRS1 KLC2 L1CAM LCA5 LDHA LDHB LGI1 LIN7A LMNB1 MAP2 MAP2K1 MAP2K2 MAP2K3 MAPK1 MAPK10 MAPK3 MAPK8IP1 MBP MPP2 MPP3 MYH10 MYH11 MYH7 MYH9 MYL12B MYL6 MYO1B MYO5A NDUFV2 NEFM NF1 NOS1 NSF PAXBP1 PDPK1 PFKL PIK3CA PKLR PLCB1 PLCG1 PLP1 PPP1CC PPP2CA PPP2R1A PPP3CA PPP5C PRDX1 PRDX2 PRDX6 PRKACA PRKACB PRKAR1A PRKAR2A PRKAR2B PRKCB PRKCE PRKCG PTK2B PTPN11 PTPN5 RAB2A RAB37 RAB3A RAB6A RAC1 RAF1 RALA RAN RAP2A RPL13 RPL13A RPL7 RPS6KA3 RTN1 SFN SHANK1 SHANK2 SLC1A2 SLC25A12 SLC25A22 SLC25A4 SLC25A5 SLMAP SNAP25 SPINK5 SPTBN2 SRC STK39 STX1A STXBP1 SYNGAP1 SYNGR1 SYT1 TJP1 TP53BP1 TPI1 TUBA1B VDAC2 VEGFA YWHAB YWHAG YWHAH YWHAQ YWHAZ
Column: msb4100041-s2.xls-table_1_-_name_family_id-Ensembl_human
Caption: Supplementary Tables

Paper: PMC1681474
